Paper: PMC2413213
Gene lists read by software from the paper's tables and supplementary files (Rummagene). Names were converted to human gene symbols, whatever the organism studied; row order is not kept.

Column: 1471-2350-9-42.nxml--Gene_Name
Caption: examined the gene expression profiles of peripheral blood mononuclear cells (PBMCs) from subjects lacking ARHGAP**4**  RhoGAP family gene expressions in PBMC lacking ARHGAP4ARHGAP1ARHGAP9ARHGAP10ARHGAP12ARHGAP17ARHGAP19ARHGAP21ARHGAP24ARHGAP25ARHGAP27ARHGAP30BM046CDGAPCENTD2CENTD3GMIPMYO9BOCRLPIK3R1PIK3R2RACGAP1RALBP1
Genes (22): OCRL ARHGAP15 ARAP1 PIK3R2 ARAP3 ARHGAP30 ARHGAP21 ARHGAP27 RACGAP1 ARHGAP12 ARHGAP9 ARHGAP1 MYO9B PIK3R1 ARHGAP19 ARHGAP10 RALBP1 ARHGAP17 ARHGAP25 GMIP ARHGAP31 ARHGAP24
